Source: Rummagene, which extracts columns of genes from supplementary tables. Genes are given as human symbols even where the study used another organism, and not in the table's order.

Genes (5): C2, C3, C4A, C5, C6
Column: 12863_2017_Article_562.nxml--Num
Caption: many QTLs gathered in the same chromosome regions, even for the unrelated traits (Table **5**)  Putative QTL clusters on linkage groups in barleyC1C2C3C4C5C6

Paper: PMC5678765
